Paper: PMC8228566
Source: Rummagene, which extracts columns of genes from supplementary tables. Genes are given as human symbols even where the study used another organism, and not in the table's order.

Column: biomolecules-11-00844.nxml--Affected_Gene
Caption: invasiveness by restoring E-cadherin expression through the demethylation of the promoter region [125]. In **Table 1**  Selected genes and their action mechanism in HNSCCp53PDCD7WWOXPCDH-17BTG3Affected GeneARID3BCXCL8EZH2CDK8STAT3
Genes (8): WWOX, ARID3B, BTG3, STAT3, CXCL8, PDCD7, EZH2, CDK8
